Paper: PMC11041430
Gene lists read by software from the paper's tables and supplementary files (Rummagene). Names were converted to human gene symbols, whatever the organism studied; row order is not kept.

Column: biomedeng_v6i2e26942.nxml-Table_4-ID
Genes (10): C2, C7, C6, SUPT20H, PLAC8, C12orf57, C5, C4A, C9, C3
